Paper: PMC3382239 (part 2 of 2)
Source: Rummagene, which extracts columns of genes from supplementary tables. Genes are given as human symbols even where the study used another organism, and not in the table's order.

Column: pone.0039306.s009.xls-Sp_D3_embryo_signature-Gene_Name
Genes (619): ABCB4, ABCC6, ABCF2, ABRAXAS2, ACAD11, ACR, ACTR5, ADGRF1, AFMID, AHCTF1, AKAP8, AKIRIN2, AKT3, ALDH8A1, ALKBH8, AMBP, AMD1, ANGPTL4, ANKRD10, ANKRD12, ANKRD35, AP1G1, AP4B1, APAF1, API5, ARF3, ARHGAP25, ARHGEF7, ARK2N, ARL17A, ARL8B, ARPC5L, ARRDC2, ART3, ASB7, ATAD2, ATG101, ATG12, ATG13, ATG3, ATP2A2, ATP5IF1, AZIN1, BBS5, BCL10, BCL2L11, BICDL1, BIRC5, BLZF1, BNIP3L, BRDT, BRIX1, BROX, BTAF1, BUD31, BZW1, C12orf43, C12orf60, C21orf91, C6orf136, C6orf52, C8orf33, C9orf85, CABYR, CAMK2N1, CAMTA1, CAPN12, CAPN15, CASK, CBFB, CBLN1, CBX3, CBX5, CCDC174, CCNA2, CCNB1, CCNE2, CCNL1, CCSAP, CDAN1, CDC14B, CDC42, CDC5L, CDK13, CDK19, CDKN2C, CDV3, CELA3A, CEP295, CEP57, CEP85L, CFAP20, CHIC2, CHRNA3, CHTOP, CKAP2, CKAP2L, CLC, CLDN18, CLK4, CLPX, CMC2, CNBP, CNOT8, CPD, CPEB2, CRAMP1, CRIPT, CSNK1G1, CSNK1G3, CSNK2A2, CSPP1, CSTF3, CTCF, CTDSP2, CTDSPL2, CTR9, CUL2, CWC15, CWC25, CYB5B, CYLD, DAZAP2, DBR1, DCHS2, DCLRE1B, DCP2, DCUN1D4, DDX10, DDX20, DDX24, DDX3X, DDX42, DDX49, DHX40, DHX9, DIABLO, DIDO1, DKC1, DNAJB1, DNAJC27, DNPEP, DNTTIP2, DPPA2, DR1, DTL, DUSP12, DUSP22, DYNLL1, DYNLL2, EFCAB14, EIF1B, EIF5, EIF5A2, EIF5B, ELL3, ELOC, ELP6, EMC8, ENSA, ENY2, EOLA1, EOLA2, EPB41L2, EPHX4, EPS8L1, ERN1, ETV5, EXTL3, EYA3, FAM117B, FAM53B, FAM90A1, FANCI, FBLN5, FBXL12, FBXO11, FBXO31, FBXO38, FBXO42, FGFR1OP2, FHL1, FMR1, FOXG1, FOXJ3, FOXN2, FRG1, FUBP1, GABARAPL1, GABARAPL2, GADD45A, GADD45B, GATA6, GCNT1, GDI2, GFOD1, GGA2, GIP, GLS, GLUD1, GMNN, GNA13, GNAI3, GOSR2, GPATCH11, GPATCH2, GPATCH2L, GPBP1L1, GRB2, GRK4, GTF2E1, GYG1, H2AC17, H2BC12L, H2BC5, H2BC9, H3-3B, H3C8, HAUS3, HBA1, HBEGF, HDGFL1, HEATR1, HIPK3, HNRNPA1, HNRNPA2B1, HNRNPC, HNRNPDL, HNRNPU, ICAM1, IER3, IER5, IFNAR2, IFT25, IGSF10, IL17D, IL23R, ILF3, INPP5F, INTS6L, IRF1, IRX5, ITGA9, JAG1, KANSL2, KCNA1, KCP, KCTD6, KDM5B, KHDC4, KIF2C, KITLG, KLF10, KLF17, KLHL11, KLHL20, KLHL7, KLK11, KMT5A, KNL1, KPNA2, KPTN, LAMTOR3, LARP1B, LARP4, LDHC, LENG8, LGALS8, LIM2, LRRC4, LSM14B, LTBP2, LTV1, LUC7L3, MAD2L1BP, MAGEA1, MAGEA12, MAGEA2, MAGEA3, MAGEA6, MAK, MAN1A1, MAP1LC3B, MAP3K3, MAPKAPK2, MASP2, MAT2A, MATR3, MAX, MBD3L2, MCL1, ME3, MED19, MED21, MED26, MED31, MEF2A, MEX3B, MEX3C, MFAP1, MFSD2A, MINDY3, MKI67, MKRN1, MKRN2, MLF1, MMADHC, MOSPD1, MSANTD2, MTMR3, MUC20, MUC3B, MYC, MYO10, NANOS1, NAP1L4, NCBP2, NCK1, NCOA1, NFATC2IP, NFRKB, NGDN, NIP7, NIPBL, NKIRAS1, NMD3, NMNAT1, NMT2, NOCT, NOL10, NOLC1, NOM1, NRBF2, NSD2, NUDCD1, NUFIP1, NUSAP1, OARD1, OPTN, OSBP, OSBPL6, OSER1, OVOL2, PABIR1, PAFAH1B2, PALS1, PAOX, PARG, PARL, PARVG, PAXBP1, PCGF3, PDCD6, PDCL, PDE11A, PDE4DIP, PDS5A, PFKFB3, PIAS2, PKN2, PKNOX2, PLAGL2, PLVAP, PNISR, PNKD, PNN, POLG, POLH, POLR1C, PPARD, PPIC, PPIG, PPIL3, PPL, PPP1R2, PPP4R3B, PPP4R4, PPP6C, PRAMEF1, PRAMEF10, PRAMEF5, PRMT2IP, PRPF38A, PRPF40A, PRPH, PRSS33, PRTG, PRX, PSMC3IP, PTBP1, PTGER3, PTP4A1, PTPN2, PTPRD, R3HCC1L, RAB10, RAB12, RAB3IP, RAB5A, RAB6A, RAB6B, RABIF, RAE1, RAP1GDS1, RAP2A, RASSF8, RBBP6, RBM15, RBM25, RBM4, RBMS2, RBP7, RC3H1, RC3H2, RCOR3, RECK, RETSAT, RFC1, RFC3, RFK, RFPL1, RFPL2, RGMB, RGPD5, RHEBL1, RHOQ, RLF, RMND1, RMND5B, RMP64, RNASET2, RNF113A, RNF168, RNPC3, RPL10L, RPL26L1, RPRD1A, RRN3, RSBN1, RSBN1L, RSRP1, RTF1, RYBP, SAP18, SBDS, SBNO1, SCAF4, SCAND1, SCARA5, SDE2, SEC14L1, SEC61A2, SENP5, SERP2, SESN3, SET, SETMAR, SFPQ, SFT2D2, SH2D3A, SHQ1, SIAH1, SKA2, SLC16A9, SLC17A7, SLC25A12, SLC30A3, SLC39A9, SLC6A13, SLC7A6OS, SLIT3, SLU7, SMC3, SNRNP48, SNUPN, SON, SOX15, SPMIP6, SPRING1, SPTB, SRSF10, SRSF2, SRSF7, SSH2, SSR1, SSU72, SSX1, SSX2, SSX3, SSX4, STAU1, STK17B, STX12, STX6, STX8, STXBP2, STYX, SUPT3H, TAF1, TAF5L, TBC1D23, TBP, TCF7, TEFM, TERF2IP, TFB1M, TFB2M, TFIP11, TGOLN2, TGS1, THAP12, THOC3, TIA1, TIAL1, TIAM2, TIGIT, TIMD4, TMEM126B, TMEM31, TMEM68, TMEM92, TMPO, TNFSF15, TNPO2, TOX4, TPM3, TPX2, TRA2B, TRAPPC4, TRIM43, TRIM48, TRIM73, TSHZ3, TSPYL6, TTC39C, TTC9C, TTLL7, TUBB4B, TXNDC17, TXNL4B, U2SURP, UAP1, UBE2B, UBE2C, UBE2D3, UBE2G1, UBE3A, UCMA, UIMC1, ULK2, USP1, USP29, USP34, USP47, USP7, UTP14A, UTP25, VAMP1, VASH1, VPS53, WAPL, WDHD1, WDR3, WDR36, WDR76, WHAMM, WTAP, YEATS2, YPEL2, YRDC, YTHDF2, YTHDF3, YY1, ZBTB24, ZC2HC1B, ZC3H7B, ZCCHC10, ZFAND2A, ZFAND4, ZFAND5, ZFP28, ZFP91, ZFR, ZIK1, ZKSCAN5, ZMYND19, ZMYND8, ZNF157, ZNF160, ZNF174, ZNF200, ZNF224, ZNF266, ZNF268, ZNF280A, ZNF280B, ZNF324, ZNF350, ZNF394, ZNF408, ZNF473, ZNF479, ZNF584, ZNF597, ZNF606, ZNF638, ZNF639, ZNF669, ZNF684, ZNF689, ZNF701, ZNF79, ZNF830, ZNF92, ZNHIT3, ZRANB1, ZSCAN4, ZSCAN5A, ZYG11A

Column: pone.0039306.s009.xls-Sp_TE_signature-Gene_Name
Genes (502): AAR2, ABCC10, ABCG2, ACAA2, ACOX1, ACOXL, ACSS2, ADD1, ADGRG1, ADI1, ADSL, AFG3L2, AGAP1, AGAP3, AGPAT2, AK2, AKR7A2, ALPP, ANAPC5, ANAPC7, ANXA2, ANXA8, AOPEP, APOC1, AQP3, ARHGAP23, ARHGDIB, ARIH2, ARPC2, ATOX1, ATP11A, ATP5MC3, ATP6V0A4, AURKAIP1, B4GALT5, BANP, BAP1, BCAP29, BIN1, BIN2, BLOC1S1, BMAL2, BOLA1, BSPRY, C11orf52, C14orf93, C19orf12, C1orf122, C4BPB, CA12, CAND1, CANX, CAP1, CARS1, CAST, CCDC97, CCKBR, CCR7, CD53, CD55, CDC42BPA, CDKN1C, CDX1, CERS5, CES2, CFLAR, CHCHD3, CHI3L2, CHKB, CIAO1, CIAPIN1, CLCN7, CLDN4, CLPB, CLTA, CLTC, COA4, COBL, COL21A1, COLEC12, COMMD3, COMMD9, COPB1, COQ8A, COX14, COX5A, COX6B1, CRELD1, CRIM1, CRIP1, CRTC3, CTBP2, CTDSPL, CTSH, CTSL, CTSV, CTSZ, CYB5R1, CYP11A1, CYP19A1, CYRIA, DAB2, DCUN1D2, DDX31, DDX56, DEDD2, DENND2D, DEPP1, DERL1, DERL2, DESI1, DLX3, DLX5, DNAJC1, DNMT3L, DNTTIP1, DOCK9, DPF3, DSC3, DTYMK, DVL1, E2F2, ECHDC2, EEF1G, EFNA1, EGFR, EIF2B1, EIF4E2, ELF3, ELF4, ELOVL1, EMILIN2, EML3, EMP2, ENDOG, ENO3, ENPEP, ENTREP3, EPHB4, ERC1, ERGIC1, ERVW-1, ESRP2, FAM110B, FANCL, FBXO25, FBXO9, FEN1, FGFR3, FLNB, FOLR1, FRMD4A, FSCN1, FTL, FYB1, GAK, GATA2, GATA3, GATB, GBGT1, GCM1, GCN1, GEMIN4, GFER, GGCX, GID4, GJA5, GLA, GLIPR2, GM2A, GNAS, GNB1, GOT1, GOT2, GPATCH4, GPRC5A, GRAMD2A, GRB2, GREM2, GRHL1, GSS, GSTK1, GTF3A, H2AC25, HAPLN1, HARBI1, HBE1, HDGF, HEBP2, HEG1, HEMK1, HIC2, HILPDA, HIRA, HMOX1, HOXC13, HPCAL1, HPDL, HSD17B1, HSD17B11, HSD3B1, HTRA2, IDI1, IL11RA, INF2, IPO5, ITGAE, ITGB4, ITSN1, JAGN1, JCAD, JTB, KANK4, KCMF1, KCNQ4, KCNV1, KDM6B, KHDRBS1, KIF1C, KLHDC4, KLHL29, KLHL42, KRTCAP2, LAMC1, LAMP1, LAMTOR2, LAPTM5, LAT, LCMT1, LDHB, LETM1, LIMS1, LLGL2, LONRF3, LPCAT4, LRFN1, LRP10, LRPAP1, LRRC56, LRRFIP1, LRSAM1, MAN2A2, MAN2B2, MAPK9, MAZ, MCM3AP, MED12, MED9, METTL13, METTL25B, MFN2, MGLL, MGST3, MIEN1, MIX23, MMAB, MOB3B, MORC4, MPZL1, MRGPRX1, MRPL17, MRPL49, MRPL9, MRPS15, MRPS16, MRPS17, MRPS18A, MRPS7, MRPS9, MSX2, MTHFS, MTX1, MUC15, MUTYH, MXRA7, MXRA8, MYCBP, MYO9B, MYOF, NADK, NCKIPSD, NCOA4, NDUFA9, NDUFB11, NDUFB2, NDUFV2, NEK6, NENF, NFATC3, NKIRAS2, NMT1, NOL7, NOMO2, ODR4, OPA3, OSBPL3, OVOL1, P2RY6, PAEP, PARK7, PARVA, PCSK6, PDCD6, PDGFA, PDHA1, PDLIM1, PELO, PFKFB4, PGF, PHAF1, PHKG2, PIGL, PIK3R2, PITPNC1, PKMYT1, PLAC8, PLCD3, PLEKHA6, PLIN2, PLXNA1, PLXNA2, PML, POFUT4, POLDIP2, POLR2G, POLR2H, POLR3H, POMT1, PPFIBP2, PPIA, PPME1, PPP1R11, PPP1R13L, PPP2R5A, PPP6R3, PRDX1, PRDX6, PRELID1, PRMT5, PSMB1, PSMB2, PSMB4, PSMB7, PSMC1, PSMC5, PSMD4, PSME2, PTGES, PYM1, RAB11FIP4, RAB11FIP5, RAF1, RALBP1, RASGRP2, RCC1, REEP1, REEP4, REEP5, RELCH, RETREG2, REXO4, RFLNA, RGCC, RGL1, RGL2, RGS19, RHOD, RHOU, RIN3, RIPOR1, RNF169, RNF39, RP9, RPL19, RPL23, RPL3, RPL7A, RPLP0, RPN2, RPS15A, RPS19, RPS2, RUNX1, RUSC1, RUVBL2, S100A13, S100A14, S100A16, S100P, SAP30BP, SCRIB, SEC11A, SEC11C, SEMA4C, SETD3, SF3B3, SFN, SFXN4, SH3BGRL2, SHMT2, SIRAL2, SLC12A3, SLC15A2, SLC19A3, SLC2A1, SLC45A4, SLC4A11, SLC5A6, SLC61A1, SLC6A19, SMARCA4, SMPD1, SMPDL3A, SMUG1, SND1, SNW1, SNX6, SOD1, SORT1, SP6, SPA17, SPG7, SPOUT1, SPSB1, SRA1, SREBF1, SRF, SRXN1, ST13, STK10, STK17A, STS, SUMO3, SUN3, SURF2, SWI5, TACC1, TALDO1, TBX2, TCF7L2, TCIRG1, TEX10, TFAP2A, TFCP2L1, TFDP1, TFEB, TFRC, TGM1, THADA, THAP4, TLCD4, TLE3, TLN2, TLR7, TMEM106C, TMEM164, TMEM259, TMEM45B, TMEM62, TMEM97, TMPRSS13, TMPRSS2, TNIP2, TPCN1, TPRN, TRADD, TRAF3, TRAPPC3, TRERF1, TSEN15, TSEN54, TUBB6, TYK2, UBALD2, UBAP2L, UBASH3B, UBE2A, UBE2G2, UBE2J1, UFC1, UMPS, UTP25, VGLL1, VPS4A, WASHC5, WBP1L, WNT11, WNT6, WWC1, XAGE3, XPC, XPO6, XRCC5, ZBTB45, ZCCHC3, ZDHHC11, ZDHHC24, ZFP64, ZNF141, ZNF576, ZPR1, ZXDC

Column: pone.0039306.s010.xls-104_common_genes-NAME
Caption: in TE cells isolated from day 5 embryos, we found 104 common genes (see **Table S5**)  List of the 104 genes that were up-regulated both in TE cells obtained by hESCs differentiation in the presence of BMP4 for 10 days (transcriptome analysis by Marchand et al, [29]) and in TE cells isolated from day 5 embryos (this study).(XLS)  Click here for additional data file
Genes (102): ABCG2, ACSS2, ADGRG1, ALAS1, ARHGDIB, ASAH1, ASNS, CBLB, CD55, COMMD3, CTSZ, CYB5R1, CYP11A1, CYP19A1, CYRIA, DAB2, DEPP1, DLX3, DLX5, DOCK9, DSC3, DSP, EMP2, ENPEP, FBLN1, FTL, FYB1, GABARAP, GADD45G, GATA2, GATA3, GCM1, GDF15, GLA, GMPPA, GPRC5A, GREM2, GRHL1, GSTK1, H2AC25, HAPLN1, HMOX1, HPGD, HSD17B1, HSD3B1, HTATIP2, IFITM3, KDELR2, KRT19, LIMK2, MACROH2A1, MAGED1, MANBA, MME, MORC4, MPP1, MRGPRX1, MSX2, MUC15, MVP, NCOA3, OVOL1, PDLIM1, PGF, PHGDH, PHKA1, PIR, PLEKHA6, PLIN2, PLPP3, PPCS, PPFIBP2, PTGES, QPRT, RHOU, RIN2, S100P, SEMA6D, SERPINB1, SLC19A3, SLC1A3, SLC27A2, SLC7A2, SLC7A7, SLC7A8, SLCO2A1, SMAD7, SMPD1, SNX2, SPARC, SPSB1, SQSTM1, STS, TFAP2A, TFCP2L1, TMEM106C, TNS3, TPP1, UBALD2, VAMP8, VGLL1, WIPI1

Column: pone.0039306.s006.xls-1714_UP_in_D3_embryo_vs_TE-Gene_Name
Caption: embryo molecular signature” (Figure 2). The comprehensive lists of these signatures are presented in **Tables S1**  List of the 1,714 transcripts specific to the day 3 embryo molecular signature.(XLS)  Click here for additional data file
Genes (1253): ABAT, ABCB1, ABCB4, ABCC6, ABCF2, ABLIM2, ABRAXAS2, ACAD11, ACBD3, ACR, ACTL8, ACTR2, ACTR5, ADAD1, ADAM9, ADAMTS9, ADGRF1, ADPGK, AFMID, AGK, AHCTF1, AK5, AKAP8, AKIRIN2, AKR1C1, AKR1C3, AKT3, ALDH1A2, ALDH8A1, ALKBH5, ALKBH8, ALMS1, AMACR, AMBP, AMD1, AMFR, AMPH, ANGPTL4, ANKRD10, ANKRD12, ANKRD13A, ANKRD35, ANKRD37, AOX1, AP1G1, AP4B1, APAF1, API5, ARAP2, ARF3, ARG2, ARHGAP18, ARHGAP25, ARHGEF7, ARK2N, ARL17A, ARL8B, ARMC1, ARMC2, ARMC8, ARMC9, ARMH3, ARPC5L, ARRDC2, ART3, ASB7, ASTN2, ATAD2, ATF2, ATG101, ATG12, ATG13, ATG3, ATP1B1, ATP2A2, ATP5IF1, ATP6V0D1, ATP8B3, AURKA, AURKC, AUTS2, AZIN1, B3GNT2, BAGE, BAZ1A, BBS5, BBS9, BCL10, BCL2L10, BCL2L11, BICDL1, BIRC5, BLZF1, BMP6, BNIP3L, BOD1, BPGM, BRDT, BRIX1, BROX, BTAF1, BTG4, BUD31, BZW1, C12orf43, C12orf60, C1GALT1, C21orf91, C2CD5, C3, C6orf136, C6orf52, C8orf33, C9orf85, CAAP1, CABYR, CADPS2, CALML4, CAMK2N1, CAMTA1, CAND2, CAPN12, CAPN13, CAPN15, CAPN3, CARF, CARMIL1, CASK, CBFB, CBLN1, CBX3, CBX5, CCDC174, CCDC186, CCDC25, CCDC88A, CCNA2, CCNB1, CCND2, CCNE2, CCNJ, CCNL1, CCNO, CCSAP, CD36, CD83, CDAN1, CDC14B, CDC42, CDC5L, CDCA7L, CDH17, CDH3, CDIP1, CDK12, CDK13, CDK17, CDK19, CDK7, CDKN2C, CDV3, CECR2, CELA3A, CELSR1, CEMIP2, CENPA, CEP295, CEP57, CEP78, CEP85L, CFAP20, CFAP53, CFAP58, CFAP92, CFAP97, CHIC2, CHRNA3, CHST5, CHTOP, CKAP2, CKAP2L, CKMT2, CLC, CLCN4, CLDN18, CLEC4C, CLGN, CLINT1, CLIP4, CLK4, CLOCK, CLPX, CMC2, CNBD1, CNBP, CNNM1, CNNM2, CNOT6L, CNOT8, CNRIP1, CNST, CNTRL, COIL, CPD, CPEB1, CPEB2, CPEB4, CPS1, CPT1C, CR2, CRAMP1, CRIPT, CSDE1, CSF1R, CSNK1G1, CSNK1G3, CSNK2A2, CSPP1, CSRP1, CSRP2, CSTF3, CTCF, CTDSP2, CTDSPL2, CTR9, CTTNBP2NL, CUL2, CUL5, CUX1, CWC15, CWC25, CWF19L2, CYB5B, CYLD, DAAM1, DAPP1, DAW1, DAZAP2, DAZL, DBR1, DCDC2, DCHS2, DCLK2, DCLRE1B, DCP1A, DCP2, DCT, DCUN1D4, DDX10, DDX20, DDX24, DDX3X, DDX4, DDX42, DDX43, DDX49, DDX50, DDX59, DENND11, DEPDC1B, DEPDC7, DERL3, DHX40, DHX9, DIABLO, DIDO1, DKC1, DLST, DMGDH, DMRTB1, DNAAF9, DNAH10, DNAH12, DNAJB1, DNAJB6, DNAJC13, DNAJC27, DNMT1, DNPEP, DNTTIP2, DOK5, DOP1A, DPPA2, DPPA3, DPPA5, DR1, DRC11, DTL, DUSP10, DUSP12, DUSP22, DYNLL1, DYNLL2, DZIP1, EBF1, ECT2, EDAR, EFCAB14, EFHC2, EFNB3, EGR1, EID3, EIF1B, EIF4A2, EIF4ENIF1, EIF5, EIF5A2, EIF5B, ELAPOR2, ELAVL1, ELAVL2, ELL2, ELL3, ELMO2, ELOC, ELP6, EMC8, EMILIN2, ENO2, ENPP2, ENSA, ENTREP1, ENY2, EOGT, EOLA1, EOLA2, EPB41L2, EPHA1, EPHA4, EPHX4, EPM2AIP1, EPOR, EPS8L1, ERN1, ERO1B, ETV5, EXTL3, EYA3, F11R, FAM117B, FAM13A, FAM162B, FAM222B, FAM53B, FAM76B, FAM90A1, FAM9A, FANCI, FAT2, FBLN5, FBXL12, FBXL20, FBXL5, FBXL7, FBXO11, FBXO15, FBXO27, FBXO31, FBXO38, FBXO42, FBXO43, FBXO45, FBXO5, FBXW11, FER, FEZF2, FGFR1OP2, FHL1, FHOD3, FIGLA, FMR1, FN1, FNBP1, FOXG1, FOXJ3, FOXN2, FOXO1, FOXR1, FRG1, FRMD3, FTCD, FUBP1, FXR1, FYN, FZD7, GAB1, GABARAPL1, GABARAPL2, GABPA, GADD45A, GADD45B, GATA6, GCNT1, GCNT3, GDAP1, GDF9, GDI2, GEMIN5, GFM1, GFOD1, GFPT1, GGA2, GGNBP2, GINS3, GIP, GKAP1, GLCCI1, GLS, GLUD1, GLYATL1, GMNN, GNA13, GNA14, GNAI1, GNAI3, GNG12, GNPDA2, GNS, GOSR2, GPATCH11, GPATCH2, GPATCH2L, GPBP1L1, GPR137B, GPR143, GPR39, GRB2, GRK4, GRK5, GTF2E1, GYG1, H1-0, H1-1, H2AC17, H2BC12L, H2BC5, H2BC9, H3-3B, H3C8, H4C8, HABP2, HACE1, HAT1, HAUS3, HBA1, HBEGF, HDAC2, HDAC9, HDC, HDGFL1, HEATR1, HENMT1, HERC6, HEY1, HEY2, HHLA2, HIBCH, HIPK3, HMGN4, HNRNPA1, HNRNPA2B1, HNRNPC, HNRNPDL, HNRNPH1, HNRNPH3, HNRNPU, HSPA1A, HSPA1B, HSPA2, HTATSF1, HTR3C, HYLS1, ICAM1, IER3, IER3IP1, IER5, IFFO1, IFNAR2, IFT25, IGF1R, IGSF10, IL17D, IL23R, ILF3, IMPA1, ING3, INPP5F, INTS6L, INTS8, IPO8, IQGAP1, IRAG2, IRF1, IRX3, IRX5, ITGA9, ITIH5, ITPR1, IVNS1ABP, JAG1, JAM2, KALRN, KANSL2, KATNAL1, KBTBD6, KCNA1, KCNMB4, KCP, KCTD6, KCTD9, KDM1B, KDM3A, KDM5B, KHDC3L, KHDC4, KIAA1191, KIF1A, KIF1B, KIF23, KIF2C, KIF3A, KIF4A, KIT, KITLG, KLF10, KLF11, KLF17, KLF2, KLHL11, KLHL15, KLHL20, KLHL7, KLK11, KMT2C, KMT5A, KNL1, KPNA2, KPTN, LAD1, LAMTOR3, LAPTM4A, LARP1B, LARP4, LDHC, LEF1, LEMD3, LENG8, LGALS8, LHX2, LIM2, LIMA1, LINGO2, LMBRD1, LMOD3, LRIG1, LRP6, LRRC17, LRRC4, LRRC8C, LRRC8E, LSM14A, LSM14B, LTBP1, LTBP2, LTV1, LUC7L2, LUC7L3, LYVE1, MAD2L1BP, MAGEA1, MAGEA12, MAGEA2, MAGEA3, MAGEA6, MAGOH, MAK, MAN1A1, MAP1LC3B, MAP3K20, MAP3K3, MAP3K7CL, MAPK1, MAPKAPK2, MASP2, MAST4, MAT2A, MAT2B, MATR3, MAX, MBD3L2, MBIP, MBNL1, MCL1, MCTP1, MCTP2, ME3, MED14, MED19, MED21, MED26, MED31, MED6, MEF2A, MEX3B, MEX3C, MFAP1, MFN1, MFSD2A, MGST2, MINDY3, MKI67, MKRN1, MKRN2, MLF1, MMADHC, MOSPD1, MOSPD2, MPHOSPH8, MPP2, MRC1, MSANTD2, MSH2, MSRA, MT1E, MTARC2, MTF1, MTM1, MTMR3, MTPAP, MUC20, MUC3B, MYB, MYC, MYO10, MYO9A, NAMPT, NANOG, NANOS1, NAP1L4, NAV3, NCBP2, NCK1, NCOA1, NDE1, NDRG4, NECTIN3, NEFM, NEK1, NEK2, NEO1, NF1, NFATC1, NFATC2IP, NFRKB, NGDN, NIP7, NIPBL, NKIRAS1, NKTR, NKX3-1, NLRP11, NLRP13, NLRP4, NLRP5, NLRP9, NMD3, NMNAT1, NMT2, NOAZFP, NOCT, NOL10, NOL4L, NOLC1, NOM1, NOVA1, NPC1, NPTX2, NR2E1, NRBF2, NRG1, NRXN1, NSD2, NSG1, NUDCD1, NUDT21, NUFIP1, NUP133, NUP153, NUP35, NUP58, NUP98, NUSAP1, OARD1, OAT, OBI1, OOSP2, OPTN, OSBP, OSBPL10, OSBPL6, OSER1, OTULINL, OTX2, OVOL2, OXT, P4HA1, PABIR1, PAFAH1B2, PAG1, PAIP1, PALS1, PAN2, PAOX, PARD6G, PARG, PARL, PARP12, PARP16, PARVG, PAXBP1, PCGF3, PCGF6, PCNA, PCP4L1, PDCD6, PDCD7, PDCL, PDCL3, PDE11A, PDE4DIP, PDE8B, PDGFRL, PDK1, PDK3, PDPN, PDS5A, PDZK1, PEX11B, PEX13, PFKFB3, PHF13, PHF3, PHF5A, PIAS1, PIAS2, PIK3R1, PIP5K1B, PKN2, PKNOX2, PLA2G4C, PLAA, PLAGL2, PLCL1, PLEK2, PLS1, PLVAP, PLXNA4, PMAIP1, PNISR, PNKD, PNLDC1, PNMA1, PNN, PNRC1, POLG, POLH, POLR1C, POPDC1, PPARD, PPEF1, PPHLN1, PPIC, PPIG, PPIL3, PPL, PPP1R12A, PPP1R14C, PPP1R2, PPP2R2C, PPP3CA, PPP3R1, PPP4R3A, PPP4R3B, PPP4R4, PPP6C, PRAMEF1, PRAMEF10, PRAMEF5, PREPL, PRMT2, PRMT2IP, PRPF18, PRPF3, PRPF38A, PRPF40A, PRPH, PRR23E, PRSS33, PRTG, PRX, PSD3, PSEN2, PSIP1, PSMC3IP, PTBP1, PTBP2, PTEN, PTGER3, PTP4A1, PTPN2, PTPRD, PTPRG, PTTG1, PWWP2A, PXYLP1, QKI, R3HCC1L, RAB10, RAB12, RAB1A, RAB22A, RAB3IP, RAB5A, RAB6A, RAB6B, RABGAP1, RABGEF1, RABIF, RAC2, RAE1, RANBP9, RAP1GDS1, RAP2A, RASA3, RASSF8, RB1CC1, RBBP4, RBBP6, RBM15, RBM25, RBM4, RBMS2, RBMX2, RBP7, RC3H1, RC3H2, RCOR3, RECK, RETSAT, RFC1, RFC3, RFK, RFPL1, RFPL2, RFPL3, RGMB, RGPD5, RGS2, RHEBL1, RHOQ, RIF1, RIMKLA, RLF, RLIM, RMND1, RMND5A, RMND5B, RMP64, RNASET2, RND1, RNF113A, RNF122, RNF125, RNF130, RNF168, RNF20, RNPC3, RPL10L, RPL26L1, RPRD1A, RRN3, RSBN1, RSBN1L, RSL24D1, RSRP1, RTF1, RUNDC3B, RYBP, SAMHD1, SAP18, SAXO1, SBDS, SBNO1, SCAF4, SCAF8, SCAND1, SCARA5, SCGB3A2, SCYL3, SDC2, SDE2, SEC14L1, SEC24A, SEC61A2, SECISBP2, SENP5, SERHL2, SERP2, SERPINE2, SERTAD3, SESN3, SESTD1, SET, SETMAR, SFPQ, SFT2D2, SGO2, SH2D3A, SH3BGRL, SHOC2, SHQ1, SIAH1, SIGLEC10, SIPA1L2, SIRT1, SKA2, SLC12A5, SLC13A3, SLC16A1, SLC16A9, SLC17A7, SLC25A12, SLC25A14, SLC25A36, SLC27A6, SLC30A3, SLC39A6, SLC39A9, SLC3A1, SLC41A2, SLC43A3, SLC4A7, SLC6A13, SLC6A5, SLC71A2, SLC7A6OS, SLC7A9, SLC8A1, SLC8A2, SLCO3A1, SLIT3, SLU7, SMARCA2, SMC3, SMN1, SNAPC1, SNIP1, SNRNP48, SNUPN, SNX25, SOCS2, SON, SOX15, SPAG6, SPATA2, SPATA6L, SPDL1, SPG11, SPMIP5, SPMIP6, SPRING1, SPRTN, SPTB, SQOR, SRSF1, SRSF10, SRSF2, SRSF7, SSH2, SSR1, SSU72, SSX1, SSX2, SSX3, SSX4, STAG3, STAU1, STIL, STK17B, STK31, STK32B, STK35, STOM, STRADB, STX12, STX6, STX8, STXBP2, STYX, SUDS3, SUMO2, SUPT3H, SUSD6, SV2B, SYNE1, SYNM, SYNRG, SYT17, SYTL2, SYTL3, TAB2, TAC1, TAF1, TAF4B, TAF5, TAF5L, TAF7, TANC1, TASOR, TAX1BP1, TBC1D23, TBCC, TBP, TBPL1, TCF7, TCL1A, TCL1B, TCP11, TDRD6, TECTA, TEFM, TENT4B, TENT5B, TENT5C, TERF2IP, TESC, TEX14, TFB1M, TFB2M, TFIP11, TFPI2, TGOLN2, TGS1, THAP12, THBS4, THEMIS2, THNSL1, THOC3, THSD4, THYN1, TIA1, TIAL1, TIAM2, TIFA, TIGIT, TIMD4, TIPARP, TLDC2, TLE6, TLL1, TLNRD1, TMCC1, TMEM126B, TMEM185A, TMEM252, TMEM31, TMEM50B, TMEM68, TMEM92, TMPO, TNFSF13, TNFSF15, TNPO1, TNPO2, TNRC6A, TOPORS, TOX2, TOX4, TP53TG3, TPM3, TPX2, TRA2B, TRAF6, TRAK2, TRAPPC4, TRIM43, TRIM48, TRIM73, TRIT1, TRPA1, TRPC3, TSHZ3, TSPAN12, TSPAN7, TSPYL6, TTC39C, TTC9C, TTLL7, TUBA4A, TUBA4B, TUBAL3, TUBB4B, TULP3, TXNDC17, TXNL4B, U2SURP, UAP1, UBE2B, UBE2C, UBE2D3, UBE2G1, UBE2Q2, UBE2R2, UBE2W, UBE3A, UBQLN1, UBXN7, UCHL1, UCMA, UGCG, UHMK1, UHRF1, UIMC1, ULK2, UNC13C, UNG, UPF2, URGCP, USP1, USP12, USP2, USP29, USP34, USP35, USP47, USP7, USP9X, UTP14A, UTP25, VAMP1, VASH1, VAV3, VPS53, VRTN, VWA5A, WAC, WAPL, WBP4, WDFY1, WDHD1, WDR20, WDR3, WDR36, WDR47, WDR76, WHAMM, WIPF2, WTAP, XPR1, YARS2, YBX2, YEATS2, YIPF5, YLPM1, YPEL1, YPEL2, YPEL5, YRDC, YTHDF2, YTHDF3, YY1, ZAR1, ZBTB18, ZBTB24, ZBTB35, ZBTB37, ZBTB43, ZBTB49, ZC2HC1B, ZC3H7B, ZCCHC10, ZFAND2A, ZFAND4, ZFAND5, ZFAND6, ZFC3H1, ZFP28, ZFP91, ZFR, ZHX1, ZIK1, ZKSCAN5, ZMYND19, ZMYND8, ZNF107, ZNF148, ZNF155, ZNF157, ZNF160, ZNF174, ZNF177, ZNF18, ZNF184, ZNF189, ZNF200, ZNF202, ZNF224, ZNF226, ZNF256, ZNF266, ZNF268, ZNF280A, ZNF280B, ZNF281, ZNF285, ZNF300, ZNF304, ZNF324, ZNF329, ZNF350, ZNF394, ZNF408, ZNF416, ZNF419, ZNF473, ZNF479, ZNF502, ZNF530, ZNF584, ZNF597, ZNF606, ZNF638, ZNF639, ZNF654, ZNF669, ZNF675, ZNF684, ZNF689, ZNF701, ZNF79, ZNF830, ZNF92, ZNHIT3, ZNHIT6, ZP1, ZP2, ZP3, ZP4, ZRANB1, ZSCAN4, ZSCAN5A, ZSWIM3, ZYG11A
